Paper: PMC7076901
Source: Rummagene, which extracts columns of genes from supplementary tables. Genes are given as human symbols even where the study used another organism, and not in the table's order.

Column: 12906_2020_2823_MOESM1_ESM.docx-1-Gene
Caption: in the TCMSP and screened by OB of 30% or higher and DL of 0.**1**  Additional file 1: Table S1. Information on 44 active compounds of YCHD. Table S2. List of 39 proteins related to hepatitis C. Table S3. Module 1 GO enrichment entry. Table S4. Module 2 GO enrichment entry. Table S5. Module 1 KEGG enrichment entry. Table S6. Module 2 KEGG enrichment entry. Table S7. List of GO enrichment results to the YCHD potential target associated with hepatitis C. Table S8. List of pathway enrichment results to the YCHD potential target associated with hepatitis C
Genes (38): IL6, CYP24A1, ITPA, IFNAR2, CYP27B1, TLR9, SSTR4, IDO1, MMP13, BCL2, FGFR2, IFNA5, IFNA8, MPL, EGFR, LDLR, SLC29A1, MMP2, DGAT1, SLC6A4, IFNAR1, FTO, SCARB1, HLA-B, IFNW1, IL18, MMP1, IFNL3, HLA-C, OASL, VDR, IFNA2, IFNL4, CXCL10, TLR7, CYP2R1, MICB, MMP9

Column: 12906_2020_Article_2823.nxml--Protein
Caption: Based on the combined results in Fig. 4, we obtained **1**  Docking score of active ingredients with potential targets of Yinchenhao DecoctionBCL2CASP8IL6EGFIL10CASP3PK3CGMMP1CXL10RAF1
Genes (8): BCL2, IL6, CASP8, MMP1, EGF, CASP3, RAF1, IL10
